Gene lists read by software from the paper's tables and supplementary files (Rummagene). Names were converted to human gene symbols, whatever the organism studied; row order is not kept.

Genes (15): MGAT2, B4GALT5, TAPT1, UGCG, LAPTM4B, SLC35C1, A4GALT, NBAS, GOSR1, LAPTM4A, SLC35A2, ERP44, JTB, TM9SF2, TMEM165
Column: pbio.2006951.s014.docx-0-Gene
Caption: generated a second line of LAPTM4A KO 5637 cells using a different sgRNA sequence (**S2 Table**)  The sgRNA sequence used to generate KO cell lines.(DOCX)  Click here for additional data file

Paper: PMC6258472
